Paper: PMC10565876 (part 11 of 21)
Gene lists read by software from the paper's tables and supplementary files (Rummagene). Names were converted to human gene symbols, whatever the organism studied; row order is not kept.

Column: mmc5.xlsx-NUP43-Prey; mmc5.xlsx-NUP43-PreyGene
Caption: Supplemental Table S5
Genes (1428): AAK1, AARS1, AASDH, AATF, ABHD15, ABI1, ABI2, ABI3BP, ABLIM1, ACACA, ACACB, ACBD3, ACIN1, ACOT1, ACTN1, ACTN4, ACTR5, ADAR, ADD3, ADNP, ADNP2, AFF1, AFF4, AHCTF1, AHDC1, AHNAK, AHNAK2, AHSA1, AKAP12, AKAP8, ALDH3A2, ALMS1, ALYREF, ANAPC1, ANAPC4, ANKRD11, ANKRD17, ANKRD28, ANKRD52, ANLN, ANP32E, ANXA1, ANXA2, AP3B1, AP3D1, APBB1, APC, API5, APOD, ARAP1, ARF3, ARFGAP1, ARFGEF2, ARGLU1, ARHGAP1, ARHGAP21, ARHGEF17, ARID1A, ARID1B, ARID2, ARID3B, ARID4A, ARID4B, ARL6IP4, ARNT, ARPIN, ASF1B, ASXL2, ATAD2, ATAD2B, ATAD5, ATE1, ATF1, ATF7IP, ATN1, ATP13A4, ATP2B2, ATP5F1A, ATP6V1C1, ATP9B, ATR, ATXN2L, BABAM1, BACC1, BAG3, BAZ1A, BAZ1B, BAZ2A, BAZ2B, BBX, BCCIP, BCL2L2, BCL9, BCL9L, BCLAF1, BCOR, BCORL1, BEND3, BLM, BLTP3A, BMS1, BOD1L1, BOLA2, BOP1, BPTF, BRCA1, BRCA2, BRD4, BRD8, BRIP1, BRIX1, BTAF1, BTBD8, BUD13, BYSL, C1orf35, C2CD4C, CACTIN, CACUL1, CACYBP, CALD1, CALM3, CAMK4, CAMSAP1, CAP1, CAPZB, CASD1, CASP4, CASP8AP2, CAST, CAV1, CAVIN1, CBX3, CBX8, CCAR1, CCAR2, CCDC174, CCDC25, CCDC39, CCDC43, CCDC85B, CCNK, CCNT1, CCNT2, CCSER2, CCT2, CCT6A, CCT8, CD2AP, CD2BP2, CDC23, CDC27, CDC5L, CDC73, CDCA2, CDCA5, CDK11B, CDK12, CDK2, CDK4, CDK7, CDKN2AIP, CDV3, CDYL, CEBPB, CEBPZ, CEMIP2, CENPC, CENPI, CENPT, CEP131, CEP170, CEP170B, CEP43, CFDP1, CFL1, CHAF1A, CHAMP1, CHD1, CHD3, CHD4, CHD6, CHD7, CHD8, CHD9, CHERP, CHMP2B, CHMP4B, CHMP5, CHORDC1, CHTF18, CIAPIN1, CIC, CIZ1, CKAP5, CLASP2, CLASRP, CLCN7, CLIC1, CLINT1, CLSPN, CLU, CLUH, CMSS1, CMTR1, CNN2, CNN3, CNOT12, COBLL1, COIL, COL20A1, COL5A2, COMMD8, COPG2, COPRS, CORO1B, CPNE3, CPSF3, CPSF6, CPSF7, CRACD, CREBBP, CRK, CRKL, CRNKL1, CROCC, CRYBG3, CSDE1, CSE1L, CSTB, CSTF2, CT45A1, CTCF, CTDP1, CTNNBL1, CTNND1, CTPS1, CTR9, CTTN, CUX1, CWC15, CWC22, CWC27, CWF19L1, CWF19L2, CXXC1, CYFIP2, DBN1, DCAF1, DCAF13, DCLRE1C, DCP1A, DCP1B, DDX1, DDX10, DDX17, DDX18, DDX21, DDX24, DDX27, DDX31, DDX39A, DDX39B, DDX41, DDX42, DDX49, DDX5, DDX50, DDX52, DDX54, DDX55, DEK, DENND2A, DENND4C, DFFA, DHRS2, DHX15, DHX16, DHX29, DHX38, DHX8, DHX9, DIAPH1, DIDO1, DIS3, DKC1, DLG1, DLG5, DLGAP5, DNAH8, DNAJB1, DNAJC17, DNAJC8, DNAJC9, DNM1, DNM1L, DNMBP, DNMT1, DNTTIP2, DOK1, DOT1L, DPYSL2, DR1, DSC1, DSG1, DSG2, DSP, DST, DUS2, DUT, DVL1, DVL2, DVL3, DYNC1H1, DYNLL1, E2F6, EBNA1BP2, EDC4, EDF1, EEF1A1, EEF1A2, EEF1B2, EEF1G, EEF2, EFHD2, EFTUD2, EHBP1, EHMT1, EIF2A, EIF2S1, EIF3D, EIF3G, EIF3M, EIF4A1, EIF4B, EIF4ENIF1, EIF4G2, EIF4H, EIF5, EIF5B, ELAC2, ELF1, ELF2, ELOA, ELOC, ELOVL5, ELP4, EMD, EME1, EMG1, EMSY, ENO1, EP400, EPB41, EPB41L1, EPB41L4B, EPC1, EPHA2, EPPK1, EPRS1, EPS8L2, ERBIN, ERC1, ERCC5, ERF, ESF1, ESYT1, EVPL, EXOC5, EXOSC10, EYA3, EZR, FABP5, FAM107B, FAM120B, FAM169A, FAM199X, FAM32A, FAM50A, FAM91A1, FANCI, FASN, FBL, FEN1, FERMT2, FIP1L1, FKBP4, FLNA, FLNC, FLYWCH2, FNBP1L, FNBP4, FNDC3A, FOSL1, FOXK1, FOXK2, FRG1, FRYL, FSCN1, FSIP2, FTSJ3, FUBP1, FUBP3, FUS, FXR1, G3BP1, G6PD, GABPA, GAPDH, GAPVD1, GART, GATAD2A, GATAD2B, GCN1, GEMIN5, GGCX, GIGYF1, GIGYF2, GLOD4, GLYR1, GMEB2, GMPS, GNB2, GNL2, GNL3, GON4L, GPALPP1, GPATCH1, GPATCH11, GPATCH4, GPATCH8, GPC2, GPKOW, GSDME, GSE1, GTF2A1, GTF2B, GTF2E1, GTF2E2, GTF2F1, GTF2F2, GTF2I, GTF3C1, GTF3C3, GTF3C4, GTF3C5, GUCY1A2, GXYLT2, H1-0, H1-1, H1-10, H1-2, H1-4, H2AC18, H2BC13, H3-4, H4C1, HAT1, HAUS6, HCFC1, HCFC2, HDAC1, HDAC2, HDAC5, HDAC6, HDGF, HDGFL2, HDLBP, HEATR1, HELB, HEXIM1, HIVEP1, HIVEP2, HLCS, HLTF, HMCN1, HMGA1, HMGB1, HMGXB4, HNRNPA0, HNRNPA1, HNRNPA2B1, HNRNPA3, HNRNPAB, HNRNPC, HNRNPD, HNRNPDL, HNRNPF, HNRNPH3, HNRNPK, HNRNPL, HNRNPM, HNRNPR, HNRNPU, HNRNPUL1, HOXB8, HP1BP3, HSF1, HSF2, HSP90AA1, HSP90AB1, HSPA1A, HSPA4, HSPA5, HSPA6, HSPA8, HSPB1, HSPH1, HTATSF1, IBTK, ICE1, ICE2, IFI16, IFIT5, IFT172, IFT74, IGBP1, IGF2R, IK, IL18, ILF3, ILKAP, IMP3, INCENP, INF2, INO80, INPP5F, INTS12, INTS13, INTS4, IP6K1, IPO7, IPO8, IRF2, IRF2BP2, IRF2BPL, ISY1, ITGB1, ITSN2, IWS1, JADE3, JMJD1C, JPT1, JUN, JUNB, JUND, JUP, KANK2, KANSL1, KANSL3, KAT8, KCNQ5, KDM2A, KDM3A, KDM3B, KDM5A, KDM5C, KDM6A, KHDRBS1, KHSRP, KIAA1143, KIAA1217, KIDINS220, KIF14, KIF18A, KIF23, KIF2A, KIF2C, KIF3C, KIF4A, KIF5B, KIFC1, KIN, KIZ, KLC1, KLC2, KMT2A, KMT2B, KMT2D, KNL1, KNOP1, KPLCE, KPRP, KRI1, KRT18, L3MBTL2, L3MBTL3, LARP1, LARP4, LARP7, LAS1L, LASP1, LAT2, LBR, LCOR, LCP1, LCT, LDHA, LDHB, LEMD3, LENG8, LEO1, LGALS1, LIG1, LIG3, LIMA1, LIMCH1, LIN54, LLPH, LMNA, LMNB1, LPP, LRRC37B, LSM14B, LSR, LUC7L2, LUC7L3, LUZP1, LYAR, LYPLA2, LZIC, MACF1, MACROH2A1, MAGEA4, MAGED2, MAGOHB, MAK16, MAP1B, MAP1S, MAP2, MAP3K20, MAP4, MAPK3, MAPRE1, MARF1, MAST2, MASTL, MATR3, MBD3, MBIP, MCCC1, MCCC2, MCM3, MCM3AP, MCM4, MCM6, MDC1, MDN1, MECP2, MED1, MED12, MED23, MEF2D, MELK, METTL14, METTL3, MFAP1, MGA, MICAL3, MIDEAS, MIF, MIS18A, MIS18BP1, MITF, MKI67, MLH1, MLLT1, MLLT6, MNAT1, MNT, MORC2, MOV10L1, MPHOSPH10, MRE11, MROH2B, MRTFB, MSANTD2, MSH2, MSH6, MSL1, MSL2, MSN, MSRB3, MTA1, MTA2, MTFR2, MTUS1, MUC16, MYBBP1A, MYBL2, MYH11, MYH9, MYO1E, MYSM1, N4BP1, N4BP2, NAA35, NACA, NACC1, NANP, NAP1L1, NAP1L4, NASP, NAT10, NBN, NCAPG, NCAPH, NCOA2, NCOA6, NCOA7, NCOR1, NCOR2, NECAP1, NECTIN2, NEDD8, NELFA, NELFCD, NELFE, NES, NF2, NFAT5, NFATC2IP, NFIA, NFIB, NFRKB, NIFK, NIPBL, NKRF, NKTR, NMT1, NOC2L, NOC3L, NOL10, NOL11, NOL6, NOL8, NOL9, NOLC1, NONO, NOP14, NOP2, NOP53, NOP56, NOP58, NOSIP, NPAT, NPLOC4, NPM1, NPM3, NR2C1, NR2C2, NR3C1, NRBF2, NSD1, NSD2, NSD3, NSF, NSFL1C, NSRP1, NSUN2, NUCKS1, NUCLEOLIN, NUDC, NUDCD3, NUDT21, NUDT5, NUFIP2, NUMB, NUMBL, NUP133, NUP153, NUP214, NUP50, NUP62, NUP98, OGA, OGT, ORC2, ORC3, OTUD4, PABIR1, PABPC1, PABPN1, PAF1, PAGE2, PAICS, PALLD, PALM, PALM2AKAP2, PAPOLA, PAPOLB, PAPOLG, PARD3, PARG, PARN, PARP1, PARP4, PASK, PATJ, PATL1, PAXBP1, PBRM1, PC, PCBP1, PCBP2, PCCA, PCCB, PCDHAC2, PCF11, PCM1, PCMT1, PCNA, PCNP, PCNT, PDAP1, PDCD11, PDCD4, PDCL, PDIA6, PDLIM4, PDLIM5, PDLIM7, PDPK1, PDS5A, PDS5B, PDZRN3, PELP1, PEPD, PES1, PFKFB2, PFN2, PGAM1, PGRMC2, PHACTR4, PHAX, PHB2, PHC1, PHC3, PHF12, PHF2, PHF20L1, PHF21A, PHF3, PHF8, PHIP, PHRF1, PI4KA, PIAS2, PIK3C2B, PIKFYVE, PINX1, PIP, PKM, PLCL1, PLEC, PLEKHA1, PLEKHA5, PLEKHM1, PLIN3, PLRG1, PLS3, PML, PMS1, PMS2, PNISR, PNN, POGK, POGZ, POLA1, POLD1, POLD3, POLDIP3, POLH, POLR1E, POLR2A, POLR2B, POM121C, PPFIBP1, PPHLN1, PPIA, PPIG, PPIL4, PPM1G, PPME1, PPP1R10, PPP1R12A, PPP1R13L, PPP1R2, PPP1R3F, PPP4R3A, PPP4R3B, PPP6R2, PPP6R3, PPWD1, PQBP1, PRCC, PRDM2, PRDX1, PRDX3, PRDX6, PREX1, PRKDC, PRP4K, PRPF3, PRPF31, PRPF4, PRPF40A, PRPF6, PRPF8, PRR12, PRRC2A, PRRC2B, PRRC2C, PSIP1, PSMD1, PSMD4, PSMD8, PSME3, PSME3IP1, PSPC1, PTBP1, PTPN1, PTPN11, PTPN2, PUF60, PUS7, QRICH1, QSER1, RACGAP1, RACK1, RAD18, RAD21, RAD50, RAD54L2, RAI14, RALY, RAN, RANBP2, RANGAP1, RAPGEF2, RAPGEF6, RAPH1, RARS1, RAVER1, RB1, RBBP5, RBBP6, RBBP7, RBBP8, RBM10, RBM11, RBM12, RBM14, RBM15, RBM17, RBM19, RBM22, RBM25, RBM26, RBM27, RBM28, RBM33, RBM34, RBM39, RBM5, RBM6, RBMS1, RBMX, RBMX2, RC3H1, RCC2, RECQL, RECQL5, RELL1, RERE, REXO4, RFC1, RFC4, RFX1, RFX5, RIC8A, RICTOR, RIF1, RLF, RNF113A, RNF2, RNF213, RNF220, RNMT, RNPS1, RP9, RPA1, RPAP3, RPL13, RPL14, RPL15, RPL18, RPL18A, RPL19, RPL23, RPL24, RPL27, RPL27A, RPL28, RPL29, RPL3, RPL4, RPL5, RPL6, RPL7A, RPL8, RPLP2, RPP38, RPRD2, RPS11, RPS15A, RPS21, RPS23, RPS24, RPS26, RPS3, RPS3A, RPS4X, RPS6, RPS6KA1, RPS8, RPUSD2, RRAGB, RRBP1, RREB1, RRP12, RRP15, RRP1B, RRP7A, RRP8, RRP9, RRS1, RSBN1, RSBN1L, RSF1, RSL1D1, RSRC2, RTCB, RTF1, RTF2, RTN4, RUVBL1, S100A11, SAFB, SAFB2, SALL1, SAP130, SAP30BP, SARNP, SART1, SART3, SBNO1, SCAF1, SCAF11, SCAF4, SCAF8, SCARA5, SCML2, SCRIB, SDAD1, SDCBP, SDE2, SEC14L4, SELENOI, SENP1, SENP3, SENP6, SERBP1, SERPINB12, SET, SETD1A, SETD1B, SETD2, SETX, SF1, SF3A1, SF3B1, SF3B2, SFPQ, SFSWAP, SGO2, SH3PXD2B, SIN3A, SIN3B, SIPA1L1, SIX4, SKA3, SLBP, SLC16A1, SLC1A5, SLC25A3, SLC25A5, SLC3A2, SLC4A1AP, SLF2, SLK, SLTM, SLU7, SLX4, SLX9, SMARCA1, SMARCA2, SMARCA4, SMARCA5, SMARCAD1, SMARCC1, SMARCC2, SMARCE1, SMCHD1, SMCR8, SMG8, SMNDC1, SMTN, SNAP23, SNAP29, SND1, SNRNP200, SNRPA1, SNRPD1, SNRPD2, SNRPD3, SNRPE, SNRPG, SNW1, SNX1, SNX6, SON, SORBS1, SOX9, SP100, SPAG7, SPEG, SPEN, SPTAN1, SPTBN1, SPTBN4, SRBD1, SRCAP, SREK1, SRFBP1, SRP54, SRP68, SRP72, SRRM1, SRRM2, SRRT, SRSF1, SRSF10, SRSF11, SRSF6, SRSF7, SSB, SSH3, SSRP1, STAG1, STAG2, STAMBP, STAT1, STAT2, STAT3, STAU1, STAU2, STEAP3, STIP1, STK38, STMN1, STRAP, STRBP, SUB1, SUGP1, SUGP2, SUGT1, SUPT16H, SUPT5H, SUPT6H, SURF6, SVIL, SWAP70, SYMPK, SYNE1, SYNJ2, SYNPO, SZRD1, SZT2, TADA3, TAF1, TAF15, TAF2, TAF3, TAF4, TAF6, TAF7, TAF9, TAF9B, TAGLN, TAGLN2, TANGO6, TAOK3, TARDBP, TASOR, TASOR2, TAT, TBC1D8, TBCB, TBL3, TCERG1, TCF20, TCF7, TCHP, TCOF1, TCP1, TDP2, TENT4B, TERF2, TEX10, TEX264, TFCP2, TFDP1, TFE3, TFIP11, THOC2, THRAP3, TICRR, TIPRL, TJP1, TKT, TLE1, TLK2, TLN1, TMEM33, TMEM63A, TMPO, TMSB10, TMSB4X, TNRC6B, TNS2, TONSL, TOP1, TOP2A, TOP2B, TOPBP1, TOX4, TP53BP1, TP53BP2, TPD52, TPM3, TPR, TPX2, TRA2B, TRADD, TRIM25, TRIM28, TRIM33, TRIO, TRIP12, TRMT1L, TRMT5, TRMT6, TSNAX, TSPYL2, TSR1, TTC14, TTC28, TTN, TUBA1C, TUBA3E, TUBB, TUBB6, TUFM, TWF1, TWF2, TXN, TXNL1, U2AF2, U2SURP, UBA1, UBA3, UBAP2, UBAP2L, UBC, UBE2M, UBE2O, UBN1, UBN2, UBR1, UBR4, UBR5, UBTF, UBXN7, UFD1, UIMC1, UNC45A, URB1, USP10, USP14, USP15, USP24, USP28, USP3, USP34, USP36, USP5, USP7, UTP14A, UTP20, UTP25, UTP3, UTRN, VARS1, VCPIP1, VDAC1, VDAC2, VEZF1, VIM, VIRMA, VPS13B, VPS72, VRK2, WAC, WAPL, WARS1, WBP11, WBP4, WDHD1, WDR11, WDR18, WDR3, WDR33, WDR36, WDR43, WDR5, WDR55, WDR70, WIPI1, WIPI2, WRN, WRNIP1, WWOX, XAB2, XIAP, XIRP1, XPC, XPO5, XRCC5, XRCC6, XRN1, XRN2, YAP1, YBX1, YEATS2, YJU2, YKT6, YLPM1, YTHDC1, YWHAB, YY1, ZBTB10, ZBTB11, ZBTB21, ZBTB33, ZBTB35, ZBTB4, ZBTB9, ZC2HC1A, ZC3H11A, ZC3H13, ZC3H14, ZC3H18, ZC3H4, ZC3HAV1, ZCCHC17, ZCCHC7, ZCCHC8, ZDBF2, ZDHHC5, ZEB1, ZFAND4, ZFC3H1, ZFHX3, ZFP91, ZFR, ZFX, ZGRF1, ZHX1, ZHX2, ZHX3, ZMYM1, ZMYM2, ZMYM3, ZMYM4, ZNF106, ZNF148, ZNF185, ZNF207, ZNF24, ZNF280C, ZNF280D, ZNF281, ZNF292, ZNF316, ZNF318, ZNF362, ZNF384, ZNF451, ZNF462, ZNF507, ZNF512, ZNF516, ZNF518A, ZNF532, ZNF592, ZNF608, ZNF609, ZNF638, ZNF644, ZNF687, ZNF711, ZNF830, ZRANB2, ZSCAN18, ZSCAN21, ZYX, ZZZ3

Column: mmc5.xlsx-PAFAH1B1-Prey; mmc5.xlsx-PAFAH1B1-PreyGene
Caption: Supplemental Table S5
Genes (707): AAK1, ABCC10, ABCD3, ABCF1, ABCF2, ABI1, ABLIM1, ACAA2, ACACA, ACACB, ACAT1, ACIN1, ACO2, ACOT1, ACTN1, ACTN4, ADD1, ADD3, ADNP, AFDN, AFG3L2, AHNAK, AHNAK2, AHSA1, AIMP2, AKAP1, AKAP12, ALDH18A1, ALDH1B1, ALMS1, AMPD2, ANKRD17, ANKRD28, ANLN, ANXA1, ANXA2, AP4E1, API5, ARF3, ARFGAP1, ARFGAP2, ARHGAP29, ARHGAP36, ARPIN, ASNS, ATG3, ATP5F1A, ATP5F1B, ATP5F1C, ATXN2, ATXN2L, BAG3, BCL2L2, BIN3, BMS1, BRIP1, BRIX1, BZW1, CAD, CALD1, CALM2, CALML5, CAMSAP2, CAPRIN1, CAPZA1, CAPZB, CASD1, CAVIN1, CCAR1, CCDC47, CCSER2, CCT2, CCT3, CCT5, CCT6A, CCT8, CD2AP, CDC5L, CDK5RAP1, CDV3, CEP170, CEP44, CFL1, CHAMP1, CHD4, CHD6, CHORDC1, CIP2A, CKAP5, CLASP2, CLMN, CLTC, CNN2, CNN3, CNOT1, CNOT12, CNTN2, COG3, COPA, COPB1, COPG2, CORO1B, CORO1C, CPSF3, CRK, CRKL, CS, CSDE1, CSE1L, CSTF2, CSTF2T, CTNNA1, CTNNB1, CTNND1, CTPS1, CTTN, CTTNBP2NL, CYFIP1, DARS1, DBN1, DBNL, DCP1A, DCP1B, DCTN1, DCTN4, DDX1, DDX10, DDX17, DDX18, DDX20, DDX21, DDX27, DDX39B, DDX3X, DDX42, DDX47, DDX5, DDX6, DHRS2, DHX15, DHX29, DHX30, DHX9, DIXDC1, DLD, DLG1, DLG5, DLGAP5, DNAJC13, DNAJC8, DNM1L, DNMBP, DNMT1, DPYSL2, DPYSL3, DSG2, DSP, DST, DVL2, DYNC1H1, DYNC1I2, DYNC1LI1, EBNA1BP2, ECD, EDF1, EEF1A1, EEF1D, EEF1G, EEF2, EFHD2, EHMT1, EIF2A, EIF2B4, EIF2S2, EIF3A, EIF3B, EIF3C, EIF3D, EIF3F, EIF4A1, EIF4B, EIF4G2, EIF4H, EIF5, EIF5A, ELK1, ELP4, ENAH, ENO1, ENOX2, EPB41, EPRS1, EPS15L1, ERBIN, ERC1, ERCC6L, ESYT1, ETFA, EWSR1, EXOSC10, EZR, FAM120B, FAM91A1, FARSB, FASN, FAU, FBL, FDXR, FKBP4, FLNA, FLNB, FLNC, FN1, FTSJ3, FUBP1, FUBP3, FUS, G3BP1, GANAB, GAPDH, GART, GCN1, GEMIN5, GID8, GIGYF2, GIPC1, GLMN, GOLGA2, GOT2, GSPT2, GTF3C1, H1-0, H1-10, H1-2, H1-4, H2AC18, H2AC6, H2AZ2, H2BC13, H2BC3, H3-4, H4C1, HADHA, HAUS6, HCFC1, HDAC6, HDLBP, HGS, HINT1, HLCS, HMGB1, HNRNPA0, HNRNPA1, HNRNPA2B1, HNRNPA3, HNRNPAB, HNRNPC, HNRNPD, HNRNPDL, HNRNPF, HNRNPH1, HNRNPH3, HNRNPK, HNRNPL, HNRNPM, HNRNPR, HNRNPU, HNRNPUL1, HP1BP3, HS1BP3, HSP90AA1, HSP90AB1, HSP90B1, HSPA1A, HSPA4, HSPA5, HSPA8, HSPA9, HSPB1, HSPD1, HSPE1, HSPH1, HUWE1, IARS1, IARS2, IBTK, IFFO1, IFIT5, IFT172, IFT74, IGF2BP2, IK, ILF3, ING4, IPO5, IPO7, IST1, ITSN2, JUP, KANK2, KARS1, KATNA1, KDM3B, KEAP1, KHSRP, KIDINS220, KIF11, KIF13A, KIF14, KIF21A, KIF2C, KIF5B, KMT2A, KNL1, KPNB1, KRT18, KTN1, LARP1, LARP4, LARS1, LASP1, LDHA, LDHB, LGALS1, LIMA1, LMNA, LMO7, LRPPRC, LSG1, LUC7L, LUZP1, LYPLA2, MACF1, MAGEA4, MAGEB2, MAGED2, MAP1B, MAP4, MAP4K4, MAPRE1, MAST4, MATR3, MAZ, MCCC1, MCCC2, MCM3, MCM4, MCM5, MCM6, MCM7, MCRIP1, MDC1, MIB2, MICALL1, MISP, MKI67, MPP4, MPRIP, MRE11, MRTFB, MSH6, MSN, MSRB3, MTCH1, MTHFD1, MTHFD1L, MVP, MYH14, MYH6, MYH9, MYL12B, MYLK, MYO1B, MYO1C, NACA, NAP1L1, NASP, NAT10, NBAS, NCAPG, NCAPH, NCOA7, NDE1, NDRG1, NEK9, NES, NEXN, NF2, NOB1, NOLC1, NONO, NOP2, NOP56, NOP58, NPLOC4, NPM1, NSF, NSFL1C, NSUN2, NT5C2, NUCLEOLIN, NUDC, NUMA1, NUMB, NUP214, NUP62, NUP98, OSBPL9, OXSR1, PABPC1, PABPC4, PABPN1, PAFAH1B1, PAFAH1B2, PAGE2, PAICS, PALLD, PALM2AKAP2, PARP1, PBK, PC, PCBP1, PCBP2, PCCA, PCCB, PCK2, PCM1, PCNP, PDAP1, PDCD11, PDCD6IP, PDIA3, PDIA6, PDLIM4, PDLIM5, PDLIM7, PDS5A, PES1, PGRMC2, PHB1, PHB2, PHGDH, PKD2, PKM, PLEC, PLEKHA5, PLEKHG3, PLIN3, POLA1, POLDIP3, PPFIBP1, PPIA, PPIB, PPM1G, PPOX, PPP1CB, PPP1R12A, PPP1R13L, PRDX1, PRDX3, PRDX6, PRKDC, PRRC2A, PRRC2C, PSMD1, PSMD2, PSMD4, PSMD8, PSME2, PTBP1, PTK2, PTPN1, PTPN23, PUF60, PXN, PYCR1, QRICH1, RAB11FIP5, RACK1, RAI14, RAN, RANBP2, RANBP3, RANGAP1, RARS1, RBL1, RBM12, RBM14, RBM26, RBM39, RBMX, RECQL, RECQL5, RELA, RFC1, RIGI, RNF213, ROR1, RPAP3, RPL10, RPL11, RPL12, RPL13, RPL13A, RPL14, RPL15, RPL17, RPL18, RPL18A, RPL19, RPL21, RPL22, RPL23, RPL24, RPL26, RPL27, RPL27A, RPL29, RPL3, RPL30, RPL31, RPL32, RPL35, RPL36, RPL38, RPL4, RPL5, RPL6, RPL7, RPL7A, RPL8, RPL9, RPLP0, RPN1, RPRD2, RPS11, RPS12, RPS13, RPS14, RPS15A, RPS16, RPS18, RPS19, RPS2, RPS20, RPS23, RPS24, RPS25, RPS26, RPS3, RPS3A, RPS4X, RPS6, RPS7, RPS8, RPS9, RPSA, RRBP1, RSL1D1, RTN4, RUVBL1, S100A10, S100A7, S100A9, SAP30BP, SART1, SCAF4, SDCCAG8, SEC16A, SEC23IP, SEC24C, SEC31A, SERBP1, SF1, SF3A1, SF3B2, SF3B3, SFPQ, SH3PXD2B, SIPA1L1, SKA3, SKIC2, SLC25A3, SLC25A5, SLC25A6, SLC3A2, SMARCA2, SMARCA5, SMARCC2, SMARCE1, SNAP23, SNAP29, SND1, SNRPD1, SNRPD3, SNRPE, SNRPN, SNW1, SNX1, SNX2, SNX6, SNX8, SON, SPAG5, SPTAN1, SPTBN1, SQSTM1, SRP14, SRP68, SRRM2, SRSF11, ST13, STAG1, STAT1, STEAP3, STIP1, STK11, STK38, STMN1, STRAP, STRIP1, SUCLG2, SUGP1, SUGT1, SYNCRIP, SYNE2, SYNPO, TACC3, TAGLN2, TANGO6, TARDBP, TCERG1, TCOF1, TCP1, TEX2, TFG, TGM2, THRAP3, TIPRL, TJP1, TLN1, TMEM33, TMEM41A, TOM1, TOP2A, TOX4, TPM3, TPR, TRIM25, TRIM28, TUBA1B, TUBA1C, TUBA3E, TUBB, TUBB3, TUBB6, TUFM, TWF2, TXLNA, TXNL1, U2SURP, UBA1, UBAP2L, UBC, UBE2O, UBFD1, UPF1, UQCRC1, USP10, USP14, USP15, USP5, USP8, UTP14A, UTRN, VARS1, VASP, VCPIP1, VDAC1, VDAC2, VIM, WARS1, WBP11, WDR43, WDR70, WIPI2, WNK1, WWOX, XPO1, XRCC5, XRN1, XRN2, YAP1, YBX1, YLPM1, YTHDF2, YWHAB, ZBTB33, ZC3H15, ZC3HAV1, ZFC3H1, ZHX3, ZMYM4, ZNF185, ZNF207, ZNF638, ZYX

Column: mmc5.xlsx-PHIP-Prey; mmc5.xlsx-PHIP-PreyGene
Caption: Supplemental Table S5
Genes (145): ABHD14B, ABR, ACACA, ACACB, ACTN3, ADNP, AHNAK, AHNAK2, AHSA1, ALMS1, ANXA2, ARGLU1, ARID1A, ATP5F1A, BAZ2A, BICD2, BRD4, BRWD1, CAPNS1, CCT8, CFL1, CHD4, CNN3, CTPS1, CUL4A, DDB1, DIAPH2, EEF1A1, EEF2, EIF4A1, FAM219A, FASN, FLNA, FUS, GAPVD1, H1-0, H2AC11, H2BC18, H3-4, H4C1, HCFC1, HDGFL2, HELZ2, HLCS, HNRNPA0, HNRNPF, HNRNPK, HNRNPL, HNRNPM, HNRNPU, HP1BP3, HSP90AA1, HSP90AB1, HSPA1A, HSPA6, HSPA8, HSPB1, INTU, JMJD1C, JUP, KLC1, KRT18, LDHA, LGALS1, LMNA, LUC7L3, MAP3K2, MAP4, MCCC1, MCCC2, MCM3, MDC1, MIDEAS, MKI67, MRE11, MRTFB, MSRB3, NASP, NEDD8, NONO, NUCKS1, NUDC, NUMA1, NUP155, PAPOLB, PC, PCBP1, PCBP2, PCCA, PCCB, PCNA, PCNP, PDCD6IP, PFN2, PHB2, PHIP, PNN, POU2F3, PRDX1, PRDX3, PREX1, RAB3C, RACK1, RAN, RBMX, RPL13, RPL17, RPL3, RPL4, RPL6, RPL7, RPL7A, RPL8, RPS11, RPS23, RPS27, RPS6, RTL9, S100Z, SCAF4, SDAD1, SF1, SLC25A5, SNED1, SNX8, SPEG, SRRM2, SRSF7, TAGLN2, TCF7, TCP1, TIPRL, TMEM33, TOX4, TTC28, TUBA1B, TUBA1C, TUBA3E, TUBB, TUFM, UBC, UBXN7, USP5, VIM, ZDBF2

Column: mmc5.xlsx-POC1B-Prey; mmc5.xlsx-POC1B-PreyGene
Caption: Supplemental Table S5
Genes (516): AAK1, ABCF1, ABCF2, ABHD14B, ABLIM1, ABR, ACACA, ACACB, ACOT1, ACTA1, ACTN1, ACTN3, AHNAK, AHNAK2, AHSA1, AIP, ALDH18A1, ALDOA, ANAPC1, ANKRD17, ANXA1, ANXA2, APOBEC3B, ARF3, ARFGAP1, ARFGAP3, ARG1, ARHGAP29, ARHGEF18, ARHGEF28, ARID1A, ARPIN, ASNS, ATG2B, ATP5F1A, ATP5F1B, ATP6V1A, ATXN2L, BAG3, BCL2L2, BOLA2, BRAP, BSN, BUB1B, CACNA1D, CACYBP, CAD, CALD1, CALM3, CAP1, CAPZB, CASP4, CCDC25, CCDC43, CCT2, CCT5, CCT6A, CCT7, CCT8, CD2AP, CDC37, CDV3, CEP44, CFL1, CHORDC1, CIAPIN1, CIP2A, CITED2, CKAP5, CKM, CLINT1, CLOCK, CLUH, CNDP2, CNN2, CNN3, COBLL1, COMMD8, COPB1, COPG2, CORO1B, CPNE3, CPSF3, CRK, CRKL, CROCC, CRYBG2, CRYBG3, CSDE1, CSE1L, CSTB, CSTF2, CSTF2T, CTNNA1, CTNND1, CTPS1, CTSB, CTTN, DBNL, DCP1A, DDHD1, DDOST, DDX1, DDX39B, DDX3X, DDX5, DEK, DFFA, DHRS2, DHX29, DHX9, DLGAP5, DNAJB1, DNMBP, DPYSL2, DPYSL3, DPYSL4, DSG1, DSP, DST, DVL2, DVL3, DYNC1H1, DYNC1LI1, DYRK2, ECD, EEF1A1, EEF1A2, EEF1B2, EEF1D, EEF2, EFHD2, EIF2A, EIF2S1, EIF3B, EIF3F, EIF3G, EIF3L, EIF3M, EIF4A1, EIF4B, EIF4G2, EIF4H, EIF5, EIF5A, ELOA, ELP4, EMC3, ENO1, EPS8L2, ERBIN, ESPL1, ESYT1, ETF1, EXOC3, EZR, FAM114A1, FAM114A2, FARSB, FASN, FBL, FHOD1, FKBP4, FLNA, FLNB, FLNC, FUBP3, G6PD, GAPDH, GCN1, GEMIN5, GIGYF2, GLMN, GRK2, GSDME, GTF2A1, H1-0, H2AC11, H2BC18, H3-4, H4C1, HACD3, HAS1, HAUS6, HBS1L, HCFC1, HDAC1, HDLBP, HEATR6, HLCS, HNRNPA0, HNRNPA1, HNRNPD, HNRNPF, HNRNPH3, HNRNPK, HNRNPL, HNRNPM, HNRNPR, HS1BP3, HSP90AA1, HSP90AB1, HSPA1A, HSPA4, HSPA5, HSPA6, HSPA8, HSPA9, HSPB1, HSPH1, IFIT5, IFT74, IL18, IPO7, JPT1, JUP, KEAP1, KIF14, KIF5B, KIFBP, KNL1, KRI1, KRT18, LARP1, LASP1, LDHA, LDHB, LGALS1, LIMA1, LMNA, LPP, LRRFIP2, LTF, LZIC, MAGEA4, MAGEB2, MAP4, MAP7D3, MCCC1, MCCC2, MCM6, MECP2, MIF, MIIP, MPDZ, MPRIP, MRE11, MROH2B, MRTFB, MSN, MTHFD1, MTR, MYH1, MYH6, MYH9, MYL1, N4BP2, NACA, NANP, NAP1L1, NASP, NCAPG, NCK1, NEK1, NEK9, NELFCD, NES, NMT1, NOB1, NOL6, NONO, NOP2, NPM1, NSFL1C, NUDC, NUDCD2, NUDCD3, NUDT4, NUDT5, NUMB, NUMBL, NUP214, OBSCN, OR2Z1, PABPC1, PAGE2, PAICS, PAK2, PALD1, PAPOLB, PAPSS1, PARP1, PARP4, PARP8, PBK, PC, PCBP1, PCBP2, PCCA, PCCB, PCMT1, PDAP1, PDCD5, PDIA6, PDLIM4, PDLIM5, PEA15, PELO, PEPD, PFDN1, PFDN2, PFDN5, PFDN6, PFN2, PGAM1, PGRMC2, PHB2, PIH1D1, PIK3AP1, PKM, PLEC, PLIN3, PLS3, POC1A, POC1B, POC5, POGZ, PPIA, PPID, PPME1, PPP5C, PRDX1, PRDX4, PRDX6, PREX1, PRMT7, PRPF40A, PSMD1, PSMD2, PSMD3, PSMD4, PSME1, PTBP1, PTH, PTPN2, PUF60, PUM1, PXN, RAB11FIP1, RACK1, RAD18, RAN, RANBP2, RANGAP1, RAPGEF2, RARS1, RBMX, RECQL, RELA, RFX3, RNF20, RPAP3, RPL10, RPL11, RPL13, RPL14, RPL15, RPL18, RPL18A, RPL22, RPL23, RPL24, RPL27, RPL27A, RPL3, RPL30, RPL4, RPL6, RPL7A, RPL8, RPL9, RPLP2, RPN2, RPS11, RPS15A, RPS16, RPS2, RPS20, RPS23, RPS24, RPS3, RPS3A, RPS4X, RPS6, RPS6KA1, RPS8, RPS9, RTN4, RUNX2, RUVBL1, RUVBL2, S100A10, SAFB, SAP30BP, SBF1, SEC16A, SEC24C, SEH1L, SERBP1, SH3KBP1, SHC1, SKA3, SLC25A3, SLC25A5, SLC7A5, SLK, SMAP1, SNAP25, SND1, SNRPN, SNX1, SNX2, SNX6, SPAG5, SRP54, SRP68, SRSF11, ST13, STAMBP, STAT1, STAT3, STAU1, STIP1, STK11, STK38, STMN1, STRAP, SUGT1, SURF4, TAF7, TAGLN, TAGLN2, TANGO6, TBC1D8, TCF7L2, TCHP, TCP1, TFCP2, TIPRL, TJP1, TLE3, TLN1, TMEM33, TOMM34, TPM3, TPR, TRANK1, TRIM25, TRIM56, TRIO, TRIP6, TSPAN18, TTC1, TTC12, TTC4, TTC9C, TTF2, TUBA1B, TUBA1C, TUBA3E, TUBB, TUBB3, TUBB6, TUBB8, TUT4, TWF2, TXN, TXNDC9, TXNL1, TYMS, UBAP2, UBAP2L, UBC, UFD1, UNC45A, UPF2, USP14, USP15, VARS1, VBP1, VCPIP1, VDAC1, VDAC2, VIM, VPS13C, VPS8, WAC, WARS1, WASHC4, WBP11, WDR33, WDR43, WIPI1, WIPI2, WWOX, XIAP, XRN1, YKT6, YWHAB, ZBTB21, ZBTB33, ZC3H13, ZGRF1, ZMYM4, ZNF185, ZNF532

Column: mmc5.xlsx-PWP1-Prey; mmc5.xlsx-PWP1-PreyGene
Caption: Supplemental Table S5
Genes (422): AAK1, AARS1, ABCF1, ABHD14B, ACACA, ACACB, ACOT1, ACTN3, ADAR, AFG3L2, AHNAK, AHNAK2, AHSA1, AKAP12, ALYREF, ANK3, ANKRD17, ANXA1, ANXA2, ARFGAP1, ARFGAP3, ARHGAP29, ARPIN, ASCC3, ATP5F1A, ATR, ATXN2L, BAG3, BCL9L, BOLA2, CACNA1D, CAD, CALD1, CAPZB, CCDC43, CCDC6, CCT2, CCT5, CCT6A, CCT8, CD2AP, CDV3, CEMIP2, CEP170, CFL1, CHMP5, CHORDC1, CIAPIN1, CIP2A, CKAP5, CLINT1, CNN2, CNN3, CNOT12, COPG2, CORO1B, CPNE3, CPSF3, CRK, CRKL, CRYBG2, CSDE1, CSE1L, CSRP2, CTPS1, CTSB, CTTN, DBN1, DCD, DCP1B, DDX3X, DDX5, DHX29, DLG5, DNAH3, DNAH7, DNMBP, DOCK7, DPYSL2, DPYSL3, DPYSL4, DSG1, DSP, DST, DUT, DVL2, DVL3, DYNC1H1, ECD, EEF1A1, EEF1A2, EEF1D, EEF1G, EEF2, EFHD2, EIF2A, EIF3G, EIF4A1, EIF4B, EIF4G2, EIF4G3, EIF4H, EIF5, EIF5A, ELP4, ENO1, EPB41, EPHB2, EPRS1, EPS8L2, ERBIN, ERC1, ERCC6L, ESPL1, ESYT1, EZR, FAM135A, FAM91A1, FASN, FBXL4, FEN1, FHOD1, FLNA, FLNB, FLNC, FN3KRP, FXR1, G3BP1, G6PD, GAPDH, GART, GCN1, GEMIN5, GIGYF2, GLRX, GSDME, GSPT1, GSR, H1-0, H2AC11, H2BC18, H4C1, HAUS6, HCFC1, HDAC5, HDLBP, HLCS, HNRNPA1, HNRNPF, HNRNPK, HNRNPL, HNRNPM, HNRNPU, HSP90AA1, HSP90AB1, HSPA1A, HSPA5, HSPA8, HSPB1, HSPH1, HUWE1, IFIT5, IFT74, IGBP1, IL18, INKA1, INPP5F, IPO5, IPO7, JPT1, JUP, KATNA1, KEAP1, KIF18A, KIF1A, KPRP, KRT18, KTN1, LARP1, LASP1, LDHA, LGALS1, LIMA1, LMNA, LPGAT1, LPP, LRRC7, LUZP1, MACF1, MAGEA4, MAGED2, MAP1B, MAP4, MCCC1, MCM3, MISP, MRE11, MRTFB, MSRB3, MTHFD1, MTMR14, MYEF2, MYH14, MYH9, NACA, NANP, NAP1L1, NAP1L4, NASP, NCAPH, NCK1, NEK9, NELFA, NES, NF2, NMT1, NOB1, NOLC1, NONO, NPEPPS, NPM1, NPM3, NT5C2, NUCLEOLIN, NUDC, NUMB, NUP214, OXSR1, PABPC1, PAGE2, PAICS, PALLD, PALM2AKAP2, PAPOLB, PBK, PC, PCBP1, PCBP2, PCCA, PCCB, PCMT1, PCNA, PDAP1, PDCD6IP, PDIA6, PDLIM4, PDLIM5, PEA15, PES1, PEX5, PFDN2, PFDN6, PFKL, PFN2, PGAM1, PGRMC2, PIWIL1, PKM, PLEC, PLEKHA5, PLIN3, PLS3, PNN, POLA1, PPIA, PPIP5K1, PPME1, PPP2R2A, PPP4R1, PRDX1, PRDX2, PRDX3, PRDX6, PREX1, PRKDC, PRRC2C, PSMD8, PTBP1, PTPN11, PWP1, PXN, RAB11FIP5, RANBP2, RANBP3, RANGAP1, RAPGEF2, RAPH1, RARS1, RBM12, RBM19, RBM39, RCC2, RNF213, RPAP3, RPL10, RPL13, RPL15, RPL18, RPL18A, RPL23, RPL23A, RPL24, RPL27, RPL27A, RPL3, RPL31, RPL4, RPL6, RPL7A, RPL8, RPS15A, RPS16, RPS23, RPS26, RPS27, RPS28, RPS3, RPS3A, RPS6, RPS8, RREB1, RSRC2, RTN2, RTN3, RTN4, S100A7, S100A8, S100A9, S100Z, SAFB, SAP30BP, SBNO1, SCRIB, SERBP1, SF1, SFPQ, SH3PXD2B, SHANK1, SHC1, SLAIN2, SLC25A3, SLC25A5, SLK, SMPD4, SND1, SNRPD1, SNRPG, SNRPN, SNX1, SPAG5, SRGAP1, SRP68, SRSF11, STAT1, STAT3, STAU1, STIP1, STK38, STMN1, STRAP, SWAP70, SYNE3, SYNJ2, SYNPO, SZT2, TAF7, TAGLN2, TANC1, TCOF1, TCP1, TDP2, TIPRL, TJP1, TLN1, TOX4, TPR, TRIM25, TRIO, TTC3, TTF2, TTN, TUBA1B, TUBA1C, TUBA3E, TUBB, TUBB3, TUBB6, TUFM, TXN, TXNDC12, TXNDC5, TXNL1, TXNRD1, UBAP2L, UBC, UBE2O, UBR1, UNC45A, UQCRC1, USP14, USP15, USP5, USP8, UTRN, VARS1, VAT1, VCPIP1, VDAC1, VIM, VPS13C, WIPI1, WIPI2, WNK2, WWOX, XRN1, YWHAB, ZC3HAV1L, ZGRF1, ZNF185, ZNF638, ZNRF3, ZYX

Column: mmc5.xlsx-RBBP4-Prey; mmc5.xlsx-RBBP4-PreyGene
Caption: Supplemental Table S5
Genes (543): ABCA7, ABHD14B, ACACA, ACACB, ACIN1, ACOT1, ADAR, ADNP, AHCTF1, AHNAK, AHNAK2, ALYREF, ANKRD17, ANLN, ANXA1, ANXA2, API5, ARFGAP1, ARFGEF2, ARFIP2, ARG1, ARGLU1, ARID1A, ARID1B, ARID4A, ARID5B, ARPIN, ASCC3, ASF1B, ATP5F1A, ATR, BAG3, BAZ1B, BAZ2B, BBX, BCL9, BEND3, BNC2, BOLA2, BPTF, BRD4, BRIP1, CACNA1D, CACTIN, CALD1, CAPZB, CARMIL2, CASP4, CCDC174, CCDC22, CCDC88A, CCNT1, CCT2, CCT4, CCT6A, CCT7, CCT8, CD2AP, CDA, CDC37, CDK11B, CDK2, CDK5RAP2, CFL1, CHAF1A, CHAMP1, CHD3, CHD4, CHD7, CHD8, CHD9, CHERP, CHMP2B, CHMP5, CIC, CKAP5, CNN2, CNN3, CNOT12, COIL, COPG2, CORO1B, CPSF3, CRK, CRKL, CSRP2, CSTB, CSTF2T, CTNNA1, CTPS1, CTSB, CTTN, CUX1, CWC15, DCD, DCP1B, DDR1, DDX10, DDX3X, DDX4, DDX42, DDX5, DEK, DHX15, DHX29, DHX9, DIDO1, DMD, DNAH2, DNAJC17, DNMT1, DPYSL2, DPYSL3, DSC1, DSG1, DSP, DST, DUS2, DVL2, DYNC1I2, EDF1, EEF1A1, EEF1D, EEF2, EFHD2, EHBP1, EIF2A, EIF2S1, EIF4A1, EIF4B, EIF4H, EIF5, EIF5A, EIF5B, ELF2, ELOA, ELP4, EMSY, ENO1, ENTREP1, EP400, EPHA2, EPPK1, EPRS1, EPS8L2, ERBIN, ERC1, ESYT1, EVPL, EXOC5, FAM50A, FASN, FAU, FEN1, FLNA, FLNC, FN3KRP, FOXK1, FSIP2, FUS, G3BP1, G6PD, GAPDH, GATAD2A, GATAD2B, GBP1, GCN1, GEMIN5, GIGYF2, GNL2, GOLGA6L2, GPKOW, GTF2E2, GTF2F2, GTF3C4, H1-0, H1-10, H1-2, H1-4, H2AC18, H2BC18, H3C1, H4C1, HAS1, HAT1, HCFC1, HDAC1, HDAC2, HDLBP, HEATR1, HIVEP1, HLCS, HLTF, HMGA1, HMGB1, HNRNPA0, HNRNPA1, HNRNPA2B1, HNRNPA3, HNRNPD, HNRNPF, HNRNPK, HNRNPL, HNRNPM, HNRNPR, HNRNPU, HP1BP3, HSP90AB1, HSPA5, HSPA8, HSPB1, IFI16, IFIT3, IFIT5, IGBP1, IL17REL, IP6K1, ITSN2, JMJD1C, JPT1, JUP, KDM3A, KDM3B, KHDRBS1, KHSRP, KIAA1143, KIF4A, KLC1, KMT2A, KNL1, KPRP, KRI1, KRT18, LARP1, LASP1, LDHA, LDHB, LGALS1, LIMA1, LIN54, LIN9, LMNA, LUC7L2, LUC7L3, LUZP1, MAGEA4, MAGED2, MAP4, MAST4, MASTL, MATR3, MAZ, MBD2, MBD3, MCCC1, MCCC2, MED1, MEF2D, MFAP1, MGA, MICAL3, MIS18A, MKI67, MLH1, MOV10L1, MRE11, MRTFB, MSH6, MSRB3, MSTO1, MTA1, MTA2, MTA3, MTF2, MTHFD1, MYBL2, MYCBP2, MYH9, MYO1B, NAA35, NACC1, NAP1L1, NASP, NBN, NCOA6, NCOR1, NCOR2, NELFE, NFAT5, NFIB, NKRF, NONO, NPAT, NPM1, NSFL1C, NUCKS1, NUCLEOLIN, NUDC, NUMA1, NUP214, NUP50, OGA, OPN5, ORC2, OSBPL9, PAICS, PALLD, PAPOLA, PAPOLB, PARP1, PBK, PC, PCBP1, PCBP2, PCCA, PCCB, PCM1, PCMT1, PCNP, PDAP1, PDIA6, PDLIM4, PDS5A, PES1, PHAX, PHC1, PHF12, PHF20L1, PHF3, PINX1, PKD1, PKM, PLEC, PLIN3, PNISR, PNN, POGK, POGZ, POLD3, POLH, PPIA, PPIL2, PPME1, PPP4R3A, PRDX1, PRDX2, PRDX3, PRDX4, PRDX6, PRKDC, PRKG2, PRPF3, PRPF40A, PRPSAP2, PRRC2C, PTBP1, PTPN23, PXN, RACK1, RAN, RANBP2, RANBP3, RBBP4, RBBP7, RBM10, RBM17, RBM25, RBM26, RBM27, RBM39, RBMS3, RBMX, RCC2, RFC1, RNF213, ROBO2, ROBO4, ROR1, RPL10, RPL13, RPL18A, RPL19, RPL24, RPL27A, RPL29, RPL4, RPL6, RPL7A, RPL8, RPRD2, RPS15A, RPS23, RPS4X, RPS6, RPS6KA1, RPS8, RUBCNL, RUVBL1, S100A7, S100A8, S100A9, SAP130, SAP30BP, SART1, SART3, SBNO1, SCAF4, SERBP1, SERPINB12, SETX, SF1, SF3B1, SF3B2, SFPQ, SH3PXD2B, SHANK2, SHPRH, SIN3A, SIN3B, SKIC2, SLC25A3, SLC25A5, SLC44A2, SLC4A1AP, SLK, SLMAP, SLTM, SMARCA1, SMARCA2, SMARCA5, SMCHD1, SNAP29, SNRPA1, SNRPD1, SNW1, SNX1, SON, SPAG5, SPTBN1, SREK1, SRP68, SRSF11, SRSF2, SRSF3, SRSF4, ST7, STAT1, STAT3, STK38, STMN1, SUB1, SUGP1, SUGP2, SUZ12, TAF1, TAGLN2, TAOK3, TBC1D2, TCERG1, TCF20, TCOF1, TCP1, TEAD1, TFIP11, THOC2, THRAP3, TIPRL, TLE3, TLN1, TMPO, TOX4, TP53BP1, TPR, TPX2, TRIM28, TRIO, TRPS1, TSHZ3, TTN, TUBA1B, TUBA3E, TUBB, TUBB3, TUBB6, TUFM, TXN, TXNDC12, TXNL1, U2AF2, U2SURP, UBAP2L, UBC, UNC45B, USP15, USP5, USP7, USP9X, VCPIP1, VDAC2, VIM, VIPR1, VRK2, WAPL, WASHC2C, WBP11, WDR70, WIPI2, WIZ, WWOX, XAB2, XRN1, YAP1, YEATS2, YLPM1, YWHAB, ZBTB10, ZBTB2, ZBTB20, ZBTB33, ZC3H11A, ZC3H18, ZGRF1, ZHX1, ZHX2, ZHX3, ZMYM4, ZMYND8, ZNF148, ZNF185, ZNF280C, ZNF281, ZNF318, ZNF384, ZNF451, ZNF462, ZNF512B, ZNF516, ZNF532, ZNF568, ZNF592, ZNF638, ZNF644, ZNF827
